Gene lists read by software from the paper's tables and supplementary files (Rummagene). Names were converted to human gene symbols, whatever the organism studied; row order is not kept.

Genes (5): MT-ND1 MT-ND2 MT-ND3 PAF1 TPO
Column: v1.xml-Table_1-Sample_ID

Paper: PMC3334303
